Gene lists read by software from the paper's tables and supplementary files (Rummagene). Names were converted to human gene symbols, whatever the organism studied; row order is not kept.

Genes (14): EIF4E1B, EIF4G1, ERBB3, HRAS, PIK3CG, PIK3R3, PIK3R6, PRR5, PTEN, RAC1, RAF1, RICTOR, RPS6KB2, RPTOR
Column: 41467_2023_37161_MOESM4_ESM.xlsx-Fig_3B-Unnamed_0

Genes (258): ABCB7, ABCD4, ABI2, ABL1, ACACB, ACKR3, ACVR2A, ADAM8, ADAMTS9, ADRA1D, AHI1, AKT1, ALDH6A1, ANG, APOE, APOLD1, APPBP2, ASB3, ATP9A, AVPI1, B2M, B4GAT1, BCAR3, BDH2, BEND7, BEX1, BEX2, BEX3, BEX4, BOLA1, C14orf132, C18orf21, C1QTNF1, C1orf56, CADM1, CAND2, CCL5, CCN3, CCND1, CDC37, CEBPB, CEP85, CIB1, COL4A1, COL4A2, COL6A2, COL8A2, COPS8, COX11, CSPG4, CX3CL1, CYB5R5, CYP7B1, DENND2B, DHX8, DKK1, DNAJC18, DNAL1, DSTYK, DTX3, DUSP2, DUSP22, DVL3, E2F6, EFHD1, EFNA1, EFNA4, EIF4EBP1, EPHA2, EPHB2, ERCC8, EZR, F3, FAM229B, FAM234B, FARP2, FGF11, FLT3LG, FN1, FZD10, GADD45G, GAREM1, GATC, GBP1, GCAT, GCNT2, GLRX5, GNB5, GPNMB, GPRASP2, GPRASP3, GPS2, HAS2, HIRIP3, HNRNPH1, HSD17B11, HYAL1, ICAM1, IFT43, IFT52, IGFBP3, IGFBP4, IGFBP6, IL7R, ILKAP, INAVA, IPO8, IRAK3, IRF6, ITGA5, ITGB1BP1, ITGB5, JAM3, LAMTOR1, LAPTM5, LBH, LPAR1, LPAR3, LRG1, MAGEE1, MAGEF1, MAP2K3, MAP2K7, MAP3K4, MAP4K2, MAPK12, MAPK8IP3, MAPKAPK2, MFAP3L, MFF, MINK1, MMGT1, MPDZ, MRPL44, MTA3, MTERF2, MTNAP1, NDUFAF7, NGF, NGFR, NKAP, NMNAT1, NMRK1, NOL9, NOS3, NOX5, NPTN, NR1D1, NRG1, NRP1, NUCLEOLIN, OSCP1, PAIP2B, PASK, PCK2, PDGFA, PDGFB, PDRG1, PER1, PGRMC1, PHB1, PHC1, PIK3CD, PKN2, PLCB4, PPARD, PPM1D, PPP2R2D, PRCP, PRKCA, PRKD1, PRMT5, PRXL2C, PSMD10, PTK2B, PTPN2, PTPRK, PYCARD, RAPGEF1, RASSF5, RBBP6, RBM15, RBMX2, RELA, RMP64, RPTOR, RYK, SALL2, SEMA7A, SFRP1, SH3BGRL2, SH3GLB2, SHC1, SLC16A10, SLC25A14, SLC25A33, SMAD3, SMPD1, SNED1, SPHK1, SPP1, SPRED1, SPRY2, SRSF6, ST13, STAG2, STAT5A, STK39, STXBP2, STYX, SVIP, TAF9B, TCEAL4, TCEAL8, TCTN3, TENM1, TFAM, TGFB2, THBS1, THOC2, TIGD1, TIMP2, TINF2, TIPE3, TIRAP, TLR4, TMLHE, TMT1B, TNFRSF19, TNIP1, TPD52L1, TRAF1, TRAF2, TRAF7, TRAPPC1, TSPAN6, TTC5, UBFD1, UPF3B, VBP1, VEGFA, VEGFC, VPS45, VSTM4, WNT7B, XCL1, ZBTB33, ZC3H12A, ZMAT5, ZMYM3, ZNF24, ZNF449, ZNF621, ZNF704, ZNF711, ZNF764, ZNF92, ZSCAN26
Column: 41467_2023_37161_MOESM4_ESM.xlsx-Fig_3C-SYMBOL

Genes (216): ABCA1, ACY1, ADAMTS17, ADAMTS19, AGO2, AMPD2, ARL3, ARMC6, ASXL1, ATAD3A, ATAD3B, ATF7IP, ATG5, ATOH8, BCAS3, BCL7C, BEND4, BMP4, BOK, CAD, CAMKV, CBX5, CDC14A, CEBPA, CHD4, CLN3, CLUH, CNNM1, COL2A1, CRMP1, CSDE1, CSK, CTIF, DAZAP1, DCAF11, DCAF13, DCTPP1, DERL3, DIABLO, DIAPH1, DNAJB5, DYM, EEF1B2, EFNB1, EIF4E, ENO3, EPB41, ESRP2, ESRRA, ETV1, ETV4, EWSR1, FKBP10, FKBP11, FOXD3, FOXJ3, FOXO3, G6PC3, GADD45G, GCSH, GIT1, GJA1, GPC3, GPM6B, GPRC5C, GPS1, H3-3A, HHIP, HIRA, HMGA1, HNRNPA1, HNRNPDL, HNRNPH3, HOXA11, HOXA3, HOXB5, HOXB7, HOXC11, HSPA9, HSPBAP1, IFRD2, IGF2BP1, ILF3, IPO13, IPO7, IQGAP2, IRF9, IVNS1ABP, KCMF1, KCNN4, KCNQ5, KCTD15, KDM3A, KIAA0586, KICS2, KLHL28, KMT2A, KRTCAP2, L1CAM, LAP3, LRP8, LYAR, LZTS2, MANF, MAP7, MAT2A, MGME1, MIA2, MID1IP1, MNT, MON1A, MPP3, MRPL40, MTHFD1, MXD4, MYCL, NDUFS1, NOL4L, NOP56, NPM1, NRAS, NRIP3, NUCLEOLIN, NUDC, ODC1, P3H4, PA2G4, PABPC1, PAICS, PDIA4, PER1, PFN1, POGK, POLR1G, POU3F2, PPARGC1B, PPAT, PPP1R9B, PPRC1, PRDX4, PRMT1, PRPS1, PRR7, PSME3, PTGES2, PTGR3, PTMA, PUS1, QTRT1, QTRT2, RAB3IL1, RAI14, RAMP2, RANBP1, RCL1, RCOR2, REXO2, RFX5, RHBDD3, RHEBL1, RPS19, RPS6KA5, RUNX2, SATB2, SDC1, SERBP1, SFXN2, SIGMAR1, SLC25A32, SLC43A1, SLC49A4, SLC6A15, SMAD2, SMC3, SNCAIP, SNX5, SRP72, STMN1, STXBP2, SUCLG2, SUGP2, SYNCRIP, SYT3, TCERG1, TCOF1, TESK2, TET2, TFAP4, TFRC, TGFB2, TIMM10, TIMM8A, TIMM9, TMEM108, TMEM59L, TOGARAM1, TOP1, TRIB1, TRIM46, TRMT2A, TUBA4A, U2AF2, UBA1, UBE2B, UBIAD1, UBR4, UBR5, USP15, USP34, WIPI1, YEATS2, ZBTB10, ZBTB49, ZC3H10, ZHX2, ZNF771
Column: 41467_2023_37161_MOESM4_ESM.xlsx-Fig_4E-Unnamed_1

Genes (57): ADNP, AK2, ALDH6A1, AMD1, AP1S1, ARID4A, BNC2, BRMS1L, CASP2, CHD4, CHD6, CSDE1, DCHS1, DNMT1, E2F1, E2F3, E2F7, ECEL1, EED, FANCC, GATA6, H2AX, H2BC12, HMGXB4, HNRNPD, HOXC4, KHSRP, LURAP1L, LZTS2, MARCKSL1, MCM2, MCM3, MCM4, MYC, NASP, NECTIN1, NOLC1, NR4A3, PCNA, PIK3R3, PRKDC, PRPS1, PTBP2, RANBP1, RARB, RFC5, RMI2, RNF121, SDHAF2, SFMBT1, SMC4, TAOK2, TMEM143, TOPBP1, TRMT2A, USP2, WEE1
Column: 41467_2023_37161_MOESM4_ESM.xlsx-Fig_4E-Unnamed_10

Genes (228): ADGRL1, ADK, ADO, ALG12, AP3D1, APBB1, ARCN1, ARF1, ARMC8, ARNT, ASH1L, ATF1, ATF4, ATP13A1, ATP5F1A, ATP5MC2, ATP5PB, ATP5PD, B3GALT6, BAMBI, BCL11A, BOP1, BRCA2, BTF3, BTRC, C21orf58, CACNB2, CAMKMT, CASC3, CCDC174, CCDC186, CCDC6, CCDC71L, CCNB1IP1, CCND1, CCNK, CELSR3, CHFR, CHTOP, CLK2, CNOT3, CNPY4, CPEB4, CRELD2, CSNK1A1, CYB5D2, DAP3, DDX23, DDX6, DENND4A, DEPTOR, DGCR2, DOLK, DSCAM, DYNC1H1, DYNC2I2, DZIP1, ECH1, EEF1A1, EIF4A1, EIF5, EMC6, EMSY, ENOX1, ENSA, EP300, EPC1, ETV1, EXOC6, FIZ1, FKRP, FOXO3, FUZ, FZD8, GBF1, GIGYF2, GIT2, GTPBP1, HIC2, HIF1A, HMGB3, HMGXB4, HNRNPH3, HOXC4, HOXC6, HSF1, IER2, IRAK1, KDM6A, KIAA1143, KIF15, KMT2E, LRRC41, LYPLA2, MAEA, MAP3K4, MARK3, MGME1, MIOS, MNT, MORF4L2, MORN4, MPDU1, MTF2, MTFP1, MYNN, N4BP2L2, NACA, NAPEPLD, NASP, NCDN, NCOR1, NDRG3, NFYC, OSBPL11, PAGR1, PATZ1, PBX3, PCBP4, PCIF1, PCNT, PFN2, PIAS3, PIGL, PIGV, PMF1, PNRC2, POGLUT1, POLR2A, POU2F1, PPP1R12B, PPP1R15B, PPP4R3B, PREPL, PRKCSH, PRPF38B, PRRC2C, PSMB5, PTBP1, PTMA, PUM1, PYM1, RAB22A, RAB28, RAB5A, RABL6, RAD21, RALA, RBM14, RBM15B, RBM3, RCC1L, RECK, REXO1, RIF1, RNF26, RPL35A, RPN1, RPP25L, RPRD1A, RPRD1B, RPS8, SCYL3, SEPTIN7, SERBP1, SETD3, SF3A1, SFPQ, SLC25A19, SLC26A6, SMCR8, SMYD5, SNX13, SNX5, SPCS2, STRN4, SZRD1, TAF6, TARDBP, TAX1BP3, TBC1D14, TCF4, TET2, THAP1, TIA1, TIAL1, TJAP1, TMEM187, TMEM69, TNKS2, TOMM40L, TOP3A, TPGS2, TRA2A, TRA2B, TRIM8, TSC1, TTI1, TUG1, TXNDC12, UBA1, UBE2J2, UBE2W, UBE3A, UBE4B, UBIAD1, UPF3B, UQCRH, UTP4, VAX1, WDR13, WDR77, WIPI2, YBX1, YY1, YY1AP1, ZBTB4, ZBTB40, ZC3H11A, ZC3HC1, ZDHHC5, ZFP37, ZFX, ZFY, ZNF335, ZNF41, ZNF524, ZZEF1
Column: 41467_2023_37161_MOESM4_ESM.xlsx-Fig_4E-Unnamed_20

Genes (169): ADAM8, ADTRP, AKR1C2, AKR1C3, AKT1, ARFGEF1, ARRB2, AXL, BAG4, C1QBP, C1QTNF1, CCL3, CCL5, CD19, CD40, CD86, CIB1, CPNE1, CSF3, CX3CL1, DAG1, DDIT3, DLG1, DRD2, EGFR, ENG, EPGN, EPHA2, ERBB2, ERBB3, EREG, ESR1, F3, FAM110C, FERMT2, FGF2, FGF5, FGF9, FGFR1, FGFR2, FGFR3, FGFR4, FLCN, FRS2, FYN, GAB1, GAS6, GATA3, GATA4, GCNT2, GDF15, GPER1, GPX1, GRB2, HAX1, HBEGF, HCLS1, HIP1, HPSE, HSP90AA1, HSP90AB1, HYAL2, IGF1R, IGFBP5, IL18, IL1B, INPP5F, INPP5K, INSR, IRS1, IRS2, ITGB1, ITGB1BP1, KIT, KITLG, KLF4, LCK, LEMD2, LOX, LRP2, MAGI2, MAZ, MC1R, MERTK, MET, MFHAS1, MST1R, MTDH, MTM1, MTOR, MUL1, MYDGF, MYORG, NHERF1, NKX3-1, NOP53, NRG1, NRG2, NRG4, OSBPL8, OTUD3, P2RX4, PARK7, PAX2, PDCD6, PDGFA, PDGFB, PEAR1, PHB1, PHLDA3, PHLPP1, PHLPP2, PIK3AP1, PIK3C2B, PIK3CA, PIK3CD, PIK3R1, PIK3R2, PIK3R3, PINK1, PLEKHA1, PLK3, PPARA, PPP2R5B, PPP2R5C, PTEN, PTK2, PTPN11, PTPRJ, RAC1, RAC2, RACK1, RAPGEF1, RASD2, RCN3, RET, RHOG, RICTOR, RNF41, RPS6KB1, RPS6KB2, RRAS, RTN4, SEMA5A, SESN2, SESN3, SETX, SH2B3, SIRT1, SIRT2, SOX9, SPRY2, SRC, STK11, STK3, TCF7L2, TGFA, TGFB1, TGFBR1, THBS1, THEM4, TIPE3, TPBG, TRIB3, TSC2, TXN, TYRO3, XDH, ZFP36L1
Column: 41467_2023_37161_MOESM4_ESM.xlsx-Fig_5D-Unnamed_1

Genes (181): ABCE1, AGO2, ALKBH1, ATF4, C8orf88, CCL5, CDC123, COPS5, CSDE1, CTIF, DDX1, DDX3X, DENR, DHX29, DHX33, DNAJC3, EIF1, EIF1AD, EIF1AX, EIF1AY, EIF1B, EIF2A, EIF2AK1, EIF2AK2, EIF2AK3, EIF2AK4, EIF2B1, EIF2B2, EIF2B3, EIF2B4, EIF2B5, EIF2D, EIF2S1, EIF2S2, EIF2S3, EIF3A, EIF3B, EIF3C, EIF3CL, EIF3D, EIF3E, EIF3F, EIF3G, EIF3H, EIF3I, EIF3J, EIF3K, EIF3L, EIF3M, EIF4A1, EIF4A2, EIF4B, EIF4E, EIF4E2, EIF4E3, EIF4EBP1, EIF4EBP2, EIF4G1, EIF4G2, EIF4G3, EIF4H, EIF5, EIF5B, EIF6, FMR1, GLE1, HABP4, HSPB1, IMPACT, KHDRBS1, KLHL25, LARP1, LTO1, MCTS1, METTL3, MIF4GD, MTFMT, MTIF2, MTIF3, MTOR, NCBP1, NCBP2, NCK1, NCK2, NPM1, PABPC1, PAIP1, PAIP2, PAIP2B, POLR2D, POLR2G, PPP1CA, PPP1R15A, PPP1R15B, RBM4, RPL10, RPL10A, RPL11, RPL12, RPL13, RPL13A, RPL14, RPL15, RPL17, RPL18, RPL18A, RPL19, RPL21, RPL22, RPL23, RPL23A, RPL24, RPL26, RPL27, RPL27A, RPL28, RPL29, RPL3, RPL30, RPL31, RPL32, RPL34, RPL35, RPL35A, RPL36, RPL36A, RPL37, RPL37A, RPL38, RPL39, RPL4, RPL41, RPL5, RPL6, RPL7, RPL7A, RPL8, RPL9, RPLP0, RPLP1, RPLP2, RPS10, RPS11, RPS12, RPS13, RPS14, RPS15, RPS15A, RPS16, RPS17, RPS19, RPS2, RPS20, RPS21, RPS23, RPS24, RPS25, RPS26, RPS27, RPS27A, RPS28, RPS29, RPS3, RPS3A, RPS4X, RPS4Y1, RPS5, RPS6, RPS6KB1, RPS6KB2, RPS7, RPS8, RPS9, RPSA, TMED2, TPR, UBA52, UHMK1, YTHDF1, YTHDF2, YTHDF3
Column: 41467_2023_37161_MOESM4_ESM.xlsx-Fig_5D-Unnamed_9

Genes (144): ACACA, ACVRL1, AKT1, AKT2, AKT3, ANXA1, ANXA7, AR, ARID1A, ASNS, ATM, BAK1, BAP1, BAX, BCL2, BCL2L1, BCL2L11, BECN1, BID, BIRC2, BRAF, BRCA2, CASP7, CAV1, CCNB1, CCND1, CCNE1, CCNE2, CDH1, CDH2, CDH3, CDK1, CDKN1A, CDKN1B, CHEK1, CHEK2, CLDN7, COL6A1, CTNNB1, DIABLO, DIRAS3, DVL3, EEF2, EEF2K, EGFR, EIF4E, EIF4EBP1, EIF4G1, ERBB2, ERBB3, ERCC1, ERRFI1, ESR1, ETS1, FASN, FN1, FOXM1, FOXO3, G6PD, GAB2, GAPDH, GATA3, GSK3A, GSK3B, HSPA1A, IGFBP2, INPP4B, IRS1, ITGA2, KDR, KIT, LCK, MAP2K1, MAPK1, MAPK14, MAPK9, MRE11, MS4A1, MSH2, MSH6, MTOR, MYC, MYH11, NF2, NOTCH1, NRAS, NRG1, PARK7, PCNA, PDCD4, PDK1, PEA15, PECAM1, PGR, PIK3CA, PIK3R1, PIK3R2, PRDX1, PREX1, PRKAA1, PRKCA, PTEN, PXN, RAB11A, RAB11B, RAB25, RAD50, RAD51, RAF1, RBM15, RICTOR, RPS6, RPS6KA1, RPS6KB1, RPTOR, SERPINE1, SMAD1, SMAD3, SMAD4, SQSTM1, SRC, SRSF1, STAT5A, STK11, STMN1, SYK, TFRC, TGM2, TIGAR, TP53, TP53BP1, TSC1, TSC2, TUBA1B, VHL, WWTR1, XBP1, XRCC1, XRCC5, YAP1, YBX1, YWHAB, YWHAE, YWHAZ
Column: 41467_2023_37161_MOESM4_ESM.xlsx-Fig_6G-Gene

Genes (60): AKT1, AKT1S1, AKT2, AKT3, BRAF, DEPTOR, EGF, EGFR, EIF4B, EIF4EBP1, EIF4G1, ERBB2, ERBB3, ERBB4, GSK3B, HRAS, IGF1, IGF1R, IGF2, KRAS, MAP2K1, MAP2K2, MAP2K3, MAP3K5, MAP3K7, MAPK1, MAPK10, MAPK3, MAPK8, MAPK9, MAPKAP1, MKNK2, MLST8, MTOR, MYB, MYC, PIK3AP1, PIK3CA, PIK3CB, PIK3CD, PIK3CG, PIK3R1, PIK3R3, PIK3R5, PIK3R6, PTEN, RAC1, RAC2, RAF1, RHEB, RICTOR, RPS6, RPS6KA1, RPS6KA3, RPS6KB1, RPS6KB2, RPTOR, SRC, TSC1, TSC2
Column: 41467_2023_37161_MOESM4_ESM.xlsx-Fig_S3-track_name

Paper: PMC10033729
